Paper: PMC10777066 (part 3 of 6)
Source: Rummagene, which extracts columns of genes from supplementary tables. Genes are given as human symbols even where the study used another organism, and not in the table's order.

Column: mmc2.xlsx-M10-GID
Caption: other modules (Figures 1D–1F). The gene lists of all the modules are shown in **Data S1**  Data S1. The gene lists of all the modules
Genes (915): AAGAB ABCA3 ABCA5 ABCC5 ABCC8 ABHD2 ACE2 ACOT9 ACSL4 ACSS3 ACTA1 ACTG1 ACTN1 ACTN4 ACTR3 ADAM19 ADAM22 ADAT1 ADGRL3 AEN AGK AGPS AHCYL1 AK5 AKAP19 AKAP7 AKIRIN2 ALDH18A1 ALDH1A3 ALDH3A2 ALG14 AMD1 AMZ2 ANGPT2 ANGPTL5 ANK2 ANKH ANKRD1 ANKRD33B ANKRD34C ANKS1B ANO1 ANO10 ANP32E ANXA4 AP2B1 AP3M2 APBB2 APCDD1L API5 ARCN1 AREL1 ARF4 ARHGAP22 ARHGAP35 ARHGDIB ARHGEF11 ARHGEF4 ARHGEF40 ARID5A ARL8B ARMC1 ARMC9 ARPC2 ARPC5 ASB4 ASCC3 ASPN ASXL2 ATOSB ATP13A3 ATP1A2 ATP1A3 ATP1A4 ATP1B4 ATP2A2 ATP2C1 ATP6V1B2 ATP6V1E2 ATRNL1 AZIN1 B3GALNT1 B3GALT2 BACE1 BAG5 BCL2 BDNF BECN1 BHLHE41 BICD1 BLTP2 BMAL2 BMERB1 BMP8A BMP8B BMPR2 BTBD10 BTBD9 C10orf143 C10orf71 C11orf24 C14orf132 C1QTNF3 C2CD2 C2orf42 C3orf70 C3orf80 C5orf15 CA14 CA3 CACNA2D1 CACNB1 CACNB2 CACUL1 CALU CAMK2G CAMK2N1 CAMSAP2 CAP1 CAPNS1 CAPZA1 CASP3 CASQ1 CAVIN1 CCBE1 CCDC136 CCDC159 CCDC197 CCDC25 CCDC63 CCN2 CCN3 CCND1 CCNYL1 CD55 CD58 CDA CDC37L1 CDC50B CDH6 CDK2AP1 CDK8 CDKN2B CDS1 CDS2 CDV3 CENPN CENPP CEP85L CFAP251 CFAP61 CFL2 CHAC1 CHD9NB CHDH CHN1 CHRM3 CHST15 CHST6 CHUK CILP CKB CLGN CLIC4 CLPTM1L CLU CMKLR1 CMKLR2 CNKSR3 CNN1 CNNM2 CNOT7 COCH COL10A1 COL12A1 COL16A1 COL22A1 COL8A1 COL8A2 COMMD1 COMP COPB2 COPS8 COPZ2 CORO1C COX15 CPE CPED1 CPQ CPSF2 CRABP2 CREB5 CRIM1 CRLF1 CRYZ CSGALNACT2 CSRP1 CST2 CTDSPL CTHRC1 CTSK CTSZ CTTNBP2NL CUX1 CUX2 CYB5R3 CYP1B1 CYP2J2 CYRIA DACT3 DCAF4 DCBLD2 DCLK2 DCTN1 DDAH1 DDHD2 DDIT4L DDX21 DEPTOR DES DHDDS DIAPH1 DIAPH2 DIO2 DKK2 DMTN DNAAF3 DNAAF9 DNAJA4 DNAJB4 DNAJB5 DNAJC10 DNAJC7 DNM3 DOK5 DOK6 DPH3 DPYSL3 DST DYNC1H1 DYNC1LI2 DYNLT3 DYSF E2F5 ECT2L EFCAB14 EFHC2 EFHD1 EFR3A EGF EGLN3 EHBP1L1 EHD2 EIF2AK3 EIF3A EIF4G1 EIF4G3 ELOVL6 ENAH ENC1 ENDOD1 ENO2 ENOX2 ENPP2 ENTPD7 EPB41L1 EPHA3 ERBIN ERLEC1 ERMAP ESM1 ETF1 ETFDH ETV1 ETV4 EXOC6B F2R F2RL1 F2RL2 FADS3 FAM107B FAM177A1 FAM222A FAP FARP1 FBXO32 FBXO38 FBXW11 FGF12 FGF7 FHL2 FHL3 FHL5 FICD FITM2 FKBP1A FLNA FMNL3 FMOD FNDC3B FNDC5 FOXC2 FOXF2 FOXL1 FOXS1 FRMD3 FRY FRZB FSD1L FSD2 FYCO1 FYRD1 FYTTD1 GAB2 GALNT10 GALNT12 GALNT7 GASK1B GATM GBE1 GCLC GCOM1 GDF10 GDI1 GDI2 GFPT1 GHRL GIGYF2 GLI1 GLI3 GLIS1 GLT1D1 GNB3 GNMT GNPTAB GOLGA1 GOLGA3 GOLGA5 GOLIM4 GORAB GORASP2 GPA33 GPR137B GPR176 GPR4 GPR68 GPR85 GRAMD1C GSC GSDME GTF2E1 H2BC15 H2BC21 HARBI1 HBEGF HDAC9 HDGFL3 HDLBP HECTD1 HEYL HIF1AN HIP1 HIVEP2 HK1 HMGN3 HMGN4 HOXD9 HPS5 HSD11B1 HSDL2 HSF2 HSPA2 HSPA4 HSPB3 HSPB8 HTRA1 HUWE1 ICMT IDNK IFI27L2 IFT54 IGF1 IL17D IL1RAPL1 ILF2 INHBB INPP4B INPP5F INSR IPO11 IPO5 IPO7 IQGAP2 IRAK2 IRX6 ITGA3 ITGAV ITGB1 ITGBL1 ITIH5 IVNS1ABP JAK2 JAM3 JAML KANK2 KATNAL1 KATNIP KCNAB2 KCNC4 KCNE3 KCNIP1 KCNK6 KCNMB1 KCNN3 KCNQ4 KCNS3 KCTD10 KCTD18 KCTD20 KDELR3 KDM1B KIAA0232 KIAA1755 KIF13A KIF16B KIF3B KIF5B KIFAP3 KLHL12 KLHL2 KY LACC1 LAD1 LAMA3 LARP6 LDLRAD3 LEF1 LGALS3 LIMK1 LIN52 LINC02798 LLPH LMBR1 LMCD1 LMOD2 LOC122319436 LOXL1 LOXL4 LPCAT4 LRATD1 LRRC1 LRRC34 LRRC38 LRRC49 LRRC57 LRRC59 LTBP2 LUM LY75 LYPD1 LYPD5 LYRM2 MAGI1 MAGI3 MAN2B2 MAP1A MAP2 MAP3K7 MAP3K7CL MAP4 MAP6 MAPK1 MAPK6 MAPRE2 MARCHF11 MARK3 MCAM MCTP1 MEDAG MEIS1 MEIS2 MELTF MET MFGE8 MFHAS1 MFN2 MGP MICALL2 MICU1 MID1 MLLT11 MME MN1 MPV17L2 MPZL2 MPZL3 MRAS MRPS31 MSANTD3 MSANTD4 MSN MSRB3 MSTN MTFR1 MTIF3 MTMR2 MTOR MTURN MTUS2 MXRA5 MXRA7 MYBL1 MYCBP MYEF2 MYH9 MYL12A MYO18B MYO1E MYO5C MYO6 MYOT MYOZ3 NAA35 NAA50 NAP1L5 NAV3 NCAM1 NCBP2 NCKAP1 NDP NDUFA12 NEIL2 NES NF1 NIBAN1 NIPSNAP3B NOC3L NOTCH3 NOX4 NPPB NPR3 NRG2 NRK NSUN4 NT5C2 NTNG2 NUDT16 NUP188 NXPH4 ODC1 ODF2 OLFM2 OSBPL10 OSTM1 P2RX6 P3H2 P4HA3 PABIR2 PACS1 PAF1 PAFAH1B1 PAFAH2 PAG1 PALM2AKAP2 PALM3 PANX1 PARVA PBLD PCBP3 PCDHB7 PCDHB8 PCDHGA10 PCDHGA2 PCDHGA6 PCNX2 PCNX4 PCP4 PDCL3 PDE10A PDE12 PDE4D PDE5A PDGFD PDLIM7 PELP1 PENK PHACTR3 PHKA2 PHLDB2 PHTF2 PHYHIP PI4K2A PIK3CG PIP4K2C PIP5K1B PKD2 PLAT PLBD1 PLCE1 PLCXD3 PLD6 PLEKHB1 PLEKHG2 PLIN5 PLXDC1 PLXDC2 PMEPA1 PNPO PODNL1 POLH POLR2A POSTN PPIP5K1 PPP1R12B PPP1R2 PPT1 PRDM1 PRKAB2 PRKDC PRND PROK1 PROS1 PRR15 PRR16 PRR5L PRRX1 PSD3 PSME3 PSMG1 PTDSS1 PTER PTPN11 PTPN14 PTPRE PTPRH PXYLP1 RAB11FIP3 RAB11FIP5 RAB15 RAB22A RAB28 RAB5A RAB5B RAB6A RABEP1 RABGAP1 RABL3 RAI14 RAI2 RALB RAPGEF5 RASSF2 RBFOX1 RECQL RGL1 RGS5 RHOA RICTOR RIMOC1 RMC1 RNF11 RNF152 RNF20 RNF214 RNF24 RNF34 RNGTT ROBO1 RPS6KL1 RRAS RRAS2 RRBP1 RTN3 RTN4 RUBCN RUFY1 RUNX2 RWDD4 S100A11 S100A2 S100A3 SAMD12 SAMD14 SAMD4A SBDS SBK1 SCAMP5 SCN4A SCO1 SCRG1 SCRN1 SCUBE2 SCYL2 SDK2 SEC14L2 SEC24D SEC31A SEL1L2 SEMA5A SEMA6D SENP2 SEPTIN11 SEPTIN2 SEPTIN7 SEPTIN8 SERPINB6 SERPINE1 SERPINE2 SERPINF1 SETD3 SETD7 SEZ6L SF3A3 SFRP4 SGIP1 SGTB SH3BGRL3 SH3D19 SH3GLB1 SH3KBP1 SH3PXD2B SH3RF1 SH3RF2 SHISA2 SHISA4 SLAIN2 SLC16A4 SLC1A7 SLC20A1 SLC25A23 SLC25A35 SLC25A44 SLC25A53 SLC26A2 SLC26A4 SLC35F5 SLC39A11 SLC39A6 SLC41A2 SLC44A5 SLC4A8 SLC5A1 SLC5A3 SLC7A1 SLC8A1 SLC9B2 SLITRK4 SLK SLMAP SMARCA5 SMG5 SMOC2 SNAPC3 SNCA SNRK SOBP SOCS5 SORT1 SPC24 SPECC1 SPIRE1 SPMIP1 SPON2 SPP1 SPRY4 SPTAN1 SPTBN1 SRA1 SRPX2 SSBP2 SSTR2 ST3GAL6 STAM STAU1 STC1 STC2 STEAP1 STK17A STK38 STK38L STK40 STRIT1 STS STUM STXBP1 STXBP5 STXBP6 STYXL2 SUMO3 SUPT16H SVIL SWAP70 SYNJ2 SYNJ2BP SYNM SYNPO SYT11 SYT2 SYTL5 TAGLN TANC2 TBC1D1 TCEA3 TCP11L2 TEAD3 TENM4 TENT5B TGFA TGFB1 TGFB2 TGFB3 TGM2 THBS4 THY1 TIAM2 TIMP1 TIPRL TLE3 TLN1 TMEM114 TMEM116 TMEM131L TMEM214 TMEM233 TMEM268 TNC TNFAIP8 TNFRSF11B TNFRSF12A TNMD TNNT1 TNS1 TOP6BL TOX TP53 TP53BP2 TP53INP2 TP63 TPBG TPD52L1 TRAF3 TRAK2 TRAPPC9 TRIM62 TRIM8 TRIP12 TSC22D2 TSHZ3 TSLIG3B TSPAN1 TTC39C TTC8 TTC9 TTF2 TTL TUFT1 TWSG1 UACA UBA2 UBE2E2 UBE2H UBE2Q2 UBLCP1 UBQLN4 UBR1 UBR7 UCHL1 UCK2 UHMK1 UQCRB URB1 URI1 USP24 USP46 USP53 VAMP3 VAMP7 VAT1L VAX2 VCF2 VCL VGLL2 VPS35L WASHC5 WDPCP WDR1 WDR46 WDR47 WDR7 WIPI1 WNK2 WNT4 WWTR1 XPR1 XRCC4 YIPF1 YOD1 YWHAB YWHAH ZBTB38 ZBTB47 ZBTB7A ZBTB7C ZC2HC1C ZCCHC24 ZDHHC3 ZEB1 ZFP91 ZFPM2 ZNF142 ZNF541 ZPR1 ZSCAN20 ZSCAN22 ZYX

Column: mmc2.xlsx-M10-Gene_Name
Caption: other modules (Figures 1D–1F). The gene lists of all the modules are shown in **Data S1**  Data S1. The gene lists of all the modules
Genes (914): AAGAB ABCA3 ABCA5 ABCC5 ABCC8 ABHD2 ACE2 ACOT9 ACSL4 ACSS3 ACTA1 ACTG1 ACTN1 ACTN4 ACTR3 ADAM19 ADAM22 ADAT1 ADGRL3 AEN AGK AGPS AHCYL1 AK5 AKAP19 AKAP7 AKIRIN2 ALDH18A1 ALDH1A3 ALDH3A2 ALG14 AMD1 AMZ2 ANGPT2 ANGPTL5 ANK2 ANKH ANKRD1 ANKRD33B ANKRD34C ANKS1B ANO1 ANO10 ANP32E ANXA4 AP2B1 AP3M2 APBB2 APCDD1L API5 ARCN1 AREL1 ARF4 ARHGAP22 ARHGAP35 ARHGDIB ARHGEF11 ARHGEF4 ARHGEF40 ARID5A ARL8B ARMC1 ARMC9 ARPC2 ARPC5 ASB4 ASCC3 ASPN ASXL2 ATOSB ATP13A3 ATP1A2 ATP1A3 ATP1A4 ATP1B4 ATP2A2 ATP2C1 ATP6V1B2 ATP6V1E2 ATRNL1 AZIN1 B3GALNT1 B3GALT2 BACE1 BAG5 BCL2 BDNF BECN1 BHLHE41 BICD1 BLTP2 BMAL2 BMERB1 BMP8A BMP8B BMPR2 BTBD10 BTBD9 C10orf143 C10orf71 C11orf24 C14orf132 C1QTNF3 C2CD2 C2orf42 C3orf70 C3orf80 C5orf15 CA14 CA3 CACNA2D1 CACNB1 CACNB2 CACUL1 CALU CAMK2G CAMK2N1 CAMSAP2 CAP1 CAPNS1 CAPZA1 CASP3 CASQ1 CAVIN1 CCBE1 CCDC136 CCDC159 CCDC197 CCDC25 CCDC63 CCN2 CCN3 CCND1 CCNYL1 CD55 CD58 CDA CDC37L1 CDC50B CDH6 CDK2AP1 CDK8 CDKN2B CDS1 CDS2 CDV3 CENPN CENPP CEP85L CFAP251 CFAP61 CFL2 CHAC1 CHDH CHN1 CHRM3 CHST15 CHST6 CHUK CILP CKB CLGN CLIC4 CLPTM1L CLU CMKLR1 CMKLR2 CNKSR3 CNN1 CNNM2 CNOT7 COCH COL10A1 COL12A1 COL16A1 COL22A1 COL8A1 COL8A2 COMMD1 COMP COPB2 COPS8 COPZ2 CORO1C COX15 CPE CPED1 CPQ CPSF2 CRABP2 CREB5 CRIM1 CRLF1 CRYZ CSGALNACT2 CSRP1 CST2 CTDSPL CTHRC1 CTSK CTSZ CTTNBP2NL CUX1 CUX2 CYB5R3 CYP1B1 CYP2J2 CYRIA DACT3 DCAF4 DCBLD2 DCLK2 DCTN1 DDAH1 DDHD2 DDIT4L DDX21 DEPTOR DES DHDDS DIAPH1 DIAPH2 DIO2 DKK2 DMTN DNAAF3 DNAAF9 DNAJA4 DNAJB4 DNAJB5 DNAJC10 DNAJC7 DNM3 DOK5 DOK6 DPH3 DPYSL3 DST DYNC1H1 DYNC1LI2 DYNLT3 DYSF E2F5 ECT2L EFCAB14 EFHC2 EFHD1 EFR3A EGF EGLN3 EHBP1L1 EHD2 EIF2AK3 EIF3A EIF4G1 EIF4G3 ELOVL6 ENAH ENC1 ENDOD1 ENO2 ENOX2 ENPP2 ENTPD7 EPB41L1 EPHA3 ERBIN ERLEC1 ERMAP ESM1 ETF1 ETFDH ETV1 ETV4 EXOC6B F2R F2RL1 F2RL2 FADS3 FAM107B FAM177A1 FAM222A FAP FARP1 FBXO32 FBXO38 FBXW11 FGF12 FGF7 FHL2 FHL3 FHL5 FICD FITM2 FKBP1A FLNA FMNL3 FMOD FNDC3B FNDC5 FOXC2 FOXF2 FOXL1 FOXS1 FRMD3 FRY FRZB FSD1L FSD2 FYCO1 FYRD1 FYTTD1 GAB2 GALNT10 GALNT12 GALNT7 GASK1B GATM GBE1 GCLC GCOM1 GDF10 GDI1 GDI2 GFPT1 GHRL GIGYF2 GLI1 GLI3 GLIS1 GLT1D1 GNB3 GNMT GNPTAB GOLGA1 GOLGA3 GOLGA5 GOLIM4 GORAB GORASP2 GPA33 GPR137B GPR176 GPR4 GPR68 GPR85 GRAMD1C GSC GSDME GTF2E1 H2BC15 H2BC21 HARBI1 HBEGF HDAC9 HDGFL3 HDLBP HECTD1 HEYL HIF1AN HIP1 HIVEP2 HK1 HMGN3 HMGN4 HOXD9 HPS5 HSD11B1 HSDL2 HSF2 HSPA2 HSPA4 HSPB3 HSPB8 HTRA1 HUWE1 ICMT IDNK IFI27L2 IFT54 IGF1 IL17D IL1RAPL1 ILF2 INHBB INPP4B INPP5F INSR IPO11 IPO5 IPO7 IQGAP2 IRAK2 IRX6 ITGA3 ITGAV ITGB1 ITGBL1 ITIH5 IVNS1ABP JAK2 JAM3 JAML KANK2 KATNAL1 KATNIP KCNAB2 KCNC4 KCNE3 KCNIP1 KCNK6 KCNMB1 KCNN3 KCNQ4 KCNS3 KCTD10 KCTD18 KCTD20 KDELR3 KDM1B KIAA0232 KIAA1755 KIF13A KIF16B KIF3B KIF5B KIFAP3 KLHL12 KLHL2 KY LACC1 LAD1 LAMA3 LARP6 LDLRAD3 LEF1 LGALS3 LIMK1 LIN52 LINC02798 LLPH LMBR1 LMCD1 LMOD2 LOXL1 LOXL4 LPCAT4 LRATD1 LRRC1 LRRC34 LRRC38 LRRC49 LRRC57 LRRC59 LTBP2 LUM LY75 LYPD1 LYPD5 LYRM2 MAGI1 MAGI3 MAN2B2 MAP1A MAP2 MAP3K7 MAP3K7CL MAP4 MAP6 MAPK1 MAPK6 MAPRE2 MARCHF11 MARK3 MCAM MCTP1 MEDAG MEIS1 MEIS2 MELTF MET MFGE8 MFHAS1 MFN2 MGP MICALL2 MICU1 MID1 MLLT11 MME MN1 MPV17L2 MPZL2 MPZL3 MRAS MRPS31 MSANTD3 MSANTD4 MSN MSRB3 MSTN MT-CO3 MTFR1 MTIF3 MTMR2 MTOR MTURN MTUS2 MXRA5 MXRA7 MYBL1 MYCBP MYEF2 MYH9 MYL12A MYO18B MYO1E MYO5C MYO6 MYOT MYOZ3 NAA35 NAA50 NAP1L5 NAV3 NCAM1 NCBP2 NCKAP1 NDP NDUFA12 NEIL2 NES NF1 NIBAN1 NIPSNAP3B NOC3L NOTCH3 NOX4 NPPB NPR3 NRG2 NRK NSUN4 NT5C2 NTNG2 NUDT16 NUP188 NXPH4 ODC1 ODF2 OLFM2 OSBPL10 OSTM1 P2RX6 P3H2 P4HA3 PABIR2 PACS1 PAF1 PAFAH1B1 PAFAH2 PAG1 PALM2AKAP2 PALM3 PANX1 PARVA PBLD PCBP3 PCDHB7 PCDHB8 PCDHGA10 PCDHGA2 PCDHGA6 PCNX2 PCNX4 PCP4 PDCL3 PDE10A PDE12 PDE4D PDE5A PDGFD PDLIM7 PELP1 PENK PHACTR3 PHKA2 PHLDB2 PHTF2 PHYHIP PI4K2A PIK3CG PIP4K2C PIP5K1B PKD2 PLAT PLBD1 PLCE1 PLCXD3 PLD6 PLEKHB1 PLEKHG2 PLIN5 PLXDC1 PLXDC2 PMEPA1 PNPO PODNL1 POLH POLR2A POSTN PPIP5K1 PPP1R12B PPP1R2 PPT1 PRDM1 PRKAB2 PRKDC PRND PROK1 PROS1 PRR15 PRR16 PRR5L PRRX1 PSD3 PSME3 PSMG1 PTDSS1 PTER PTPN11 PTPN14 PTPRE PTPRH PXYLP1 RAB11FIP3 RAB11FIP5 RAB15 RAB22A RAB28 RAB5A RAB5B RAB6A RABEP1 RABGAP1 RABL3 RAI14 RAI2 RALB RAPGEF5 RASSF2 RBFOX1 RECQL RGL1 RGS5 RHOA RICTOR RIMOC1 RMC1 RNF11 RNF152 RNF20 RNF214 RNF24 RNF34 RNGTT ROBO1 RPS6KL1 RRAS RRAS2 RRBP1 RTN3 RTN4 RUBCN RUFY1 RUNX2 RWDD4 S100A11 S100A2 S100A3 SAMD12 SAMD14 SAMD4A SBDS SBK1 SCAMP5 SCN4A SCO1 SCRG1 SCRN1 SCUBE2 SCYL2 SDK2 SEC14L2 SEC24D SEC31A SEL1L2 SEMA5A SEMA6D SENP2 SEPTIN11 SEPTIN2 SEPTIN7 SEPTIN8 SERPINB6 SERPINE1 SERPINE2 SERPINF1 SETD3 SETD7 SEZ6L SF3A3 SFRP4 SGIP1 SGTB SH3BGRL3 SH3D19 SH3GLB1 SH3KBP1 SH3PXD2B SH3RF1 SH3RF2 SHISA2 SHISA4 SLAIN2 SLC16A4 SLC1A7 SLC20A1 SLC25A23 SLC25A35 SLC25A44 SLC25A53 SLC26A2 SLC26A4 SLC35F5 SLC39A11 SLC39A6 SLC41A2 SLC44A5 SLC4A8 SLC5A1 SLC5A3 SLC7A1 SLC8A1 SLC9B2 SLITRK4 SLK SLMAP SMARCA5 SMG5 SMOC2 SNAPC3 SNCA SNRK SOBP SOCS5 SORT1 SPC24 SPECC1 SPIRE1 SPMIP1 SPON2 SPP1 SPRY4 SPTAN1 SPTBN1 SRA1 SRPX2 SSBP2 SSTR2 ST3GAL6 STAM STAU1 STC1 STC2 STEAP1 STK17A STK38 STK38L STK40 STRIT1 STS STUM STXBP1 STXBP5 STXBP6 STYXL2 SUMO3 SUPT16H SVIL SWAP70 SYNJ2 SYNJ2BP SYNM SYNPO SYT11 SYT2 SYTL5 TAGLN TANC2 TBC1D1 TCEA3 TCP11L2 TEAD3 TENM4 TENT5B TGFA TGFB1 TGFB2 TGFB3 TGM2 THBS4 THY1 TIAM2 TIMP1 TIPRL TLE3 TLN1 TMEM114 TMEM116 TMEM131L TMEM214 TMEM233 TMEM268 TNC TNFAIP8 TNFRSF11B TNFRSF12A TNMD TNNT1 TNS1 TOP6BL TOX TP53 TP53BP2 TP53INP2 TP63 TPBG TPD52L1 TRAF3 TRAK2 TRAPPC9 TRIM62 TRIM8 TRIP12 TSC22D2 TSHZ3 TSLIG3B TSPAN1 TTC39C TTC8 TTC9 TTF2 TTL TUFT1 TWSG1 UACA UBA2 UBE2E2 UBE2H UBE2Q2 UBLCP1 UBQLN4 UBR1 UBR7 UCHL1 UCK2 UHMK1 UQCRB URB1 URI1 USP24 USP46 USP53 VAMP3 VAMP7 VAT1L VAX2 VCF2 VCL VGLL2 VPS35L WASHC5 WDPCP WDR1 WDR46 WDR47 WDR7 WIPI1 WNK2 WNT4 WWTR1 XPR1 XRCC4 YIPF1 YOD1 YWHAB YWHAH ZBTB38 ZBTB47 ZBTB7A ZBTB7C ZC2HC1C ZCCHC24 ZDHHC3 ZEB1 ZFP91 ZFPM2 ZNF142 ZNF541 ZPR1 ZSCAN20 ZSCAN22 ZYX

Column: mmc4.xlsx-all_markers-Data_S3_The_marker_genes_that_were_used_to_define_the_cell_types_in_deconvolution_analysis_Related_to_STAR_Methods
Caption: The marker genes that were used to define the cell types are listed in **Data S3**  Data S3. The marker genes that were used to define the cell types in deconvolution analysis
Genes (244): ABCA10 ABCA6 ABCA8 ABCA9 ABI3BP ABTB2 ACSM3 ADAM33 ADAMTS2 ADAMTSL3 ADD3 ADGRB3 ADGRD1 AFF3 AHI1 AKT3 ANKRD11 ANKS1B APCDD1 ARHGAP21 ARHGAP24 AXL BICC1 BNC2 BNIP3L C1S C3 C7 CARMIL1 CCNL2 CDH19 CDK14 CDK8 CEBPD CELF2 CFD CHD9 CIRBP CNOT12 COL15A1 COL18A1 COL1A1 COL1A2 COL3A1 COL4A1 COL4A2 COL4A3 COL4A4 COL5A1 COL5A2 COL5A3 COL6A1 COL6A2 COL6A3 COL8A1 CORO2B CPQ CRISPLD2 CRYBG3 CTTN CUX1 DCLK1 DCN DDR2 DDX5 DENND2A DOCK1 DOCK5 DST EBF1 EBF2 ECE1 ECHDC2 EGFR EHBP1 ELN ENOSF1 EPB41L2 FBLN2 FBN1 FBXL7 FBXO42 FGFR1 FKBP5 FMO2 FNDC3B FOXO1 FOXP2 FSTL1 FYN GAB2 GAS7 GGT5 GLIS3 GOLGB1 GPX3 GRK5 GSN HIF3A HMCN2 HSPG2 HTRA3 ITGA5 KAZN KLF13 KLHL29 LAMA2 LAMB1 LAMC1 LPAR1 LRP1 LSP1 LTBP1 LTBP2 LTBP3 LTBP4 MAMDC2 MAML2 MAPK10 MFGE8 MGST1 MLXIP MPHOSPH8 MRC2 MRTFA MT-ATP6 MT-CO1 MT-CO2 MT-CO3 MT-CYB MT-ND1 MT-ND3 MT-ND4 MT-ND4L MT-ND5 NAALADL2 NAV1 NAV3 NCAM2 NCOA1 NCOR2 NEGR1 NFE2L2 NFIA NFIC NFIX NID1 NNMT NPEPPS OAF OPHN1 PCDH9 PCSK6 PDE3B PDGFD PHF3 PHLDB1 PID1 PKD1 PLA2G5 PLCB1 PLEKHA5 PLEKHA6 PLOD1 PLXDC2 PNISR PODN PRDM2 PRICKLE1 PTGIS PTPRD PTPRS PXDN RASSF4 RBM25 RBMS3 RFTN2 RGL3 RGMA ROBO1 RORA RPS6KA2 RRBP1 RSRP1 RUFY3 SASH1 SAT1 SCARA5 SCN7A SEC31A SERPINF1 SETBP1 SH3D19 SH3PXD2B SKI SLC25A13 SLIT2 SMAD3 SMOC2 SNED1 SOBP SON SPARCL1 SPATA6 SPOCK1 SPTBN1 SREBF1 SRRM2 SRSF11 SSBP2 SSH2 STARD9 STAT5B STK3 TANK TBC1D16 TBX20 TCF25 TCF4 TCF7L2 TFPI TFPT TGFBR3 TNFRSF19 TNS2 TNXB TPCN1 TRPS1 TSHZ2 TTC28 UGGT2 UNC5C USP53 USP54 VIPR2 VIT VPS13B WSB1 WWOX ZBTB16 ZBTB20 ZEB1 ZFP36L2 ZHX3

Column: mmc4.xlsx-all_markers-Unnamed_1
Caption: The marker genes that were used to define the cell types are listed in **Data S3**  Data S3. The marker genes that were used to define the cell types in deconvolution analysis
Genes (515): A4GALT ABCA10 ABCA5 ABCA6 ABCA8 ABCA9 ABI3BP ABL1 ABTB2 ACSM3 ADA ADAM33 ADAMTS2 ADAMTSL3 ADD3 ADGRB3 ADGRD1 ADGRL3 ADH1B AFF3 AHCTF1 AHDC1 AHI1 AKAP12 AKR1C1 AKT3 ALPK1 ANKRD44 ANKS1B ANTXR1 ANXA2 APCDD1 APOD ARAP1 ARB2A ARHGAP21 ARHGAP22 ARHGAP24 ARHGAP32 ARHGAP6 ASCC3 ATP1A1 ATP8B1 AXL B4GALT1 BCL2 BCL6 BCLAF1 BCR BGN BICC1 BMPER BNC2 BNIP3L BRD4 C1R C1RL C1S C3 C7 CARMIL1 CASK CATSPERB CBFA2T2 CBLB CCDC57 CCDC7 CCDC80 CCND3 CCNL2 CDH19 CDK14 CDK8 CEBPD CECR2 CELF2 CENPP CEP126 CES1 CFD CFH CGNL1 CHD9 CLK1 CLMP CNOT12 CNTLN COL12A1 COL15A1 COL18A1 COL1A1 COL1A2 COL3A1 COL4A1 COL4A2 COL4A3 COL4A4 COL5A1 COL5A2 COL5A3 COL6A1 COL6A2 COL6A3 COL8A1 COLEC12 CORO2B CPLANE1 CPQ CREB3L2 CREBBP CRISPLD2 CRYBG3 CTDSPL CUX1 CYBRD1 CYP4B1 CYTH3 DCAF6 DCBLD2 DCLK1 DCN DDR2 DDX5 DENND1A DENND2A DENND4C DENND6A DHRS3 DICER1 DIS3L2 DNM1 DNMBP DOCK5 DPYD DPYSL2 DRC8 DSCAML1 DYNC2H1 EBF1 EBF2 EBF3 ECE1 ECHDC2 EEF2K EGFR EGLN3 EHBP1 ELF1 ELF2 ELN ENOSF1 ENOX2 ENTPD4 EPB41L2 EPHA3 ESR1 EXT1 FAM110B FAM114A1 FAM13A FAM171A1 FAXDC2 FBLN1 FBLN2 FBLN5 FBN1 FBXL7 FBXO42 FER FGFR1 FKBP5 FMO2 FN1 FNDC3B FOXO1 FOXO3 FOXP2 FREM1 FSTL1 FTO FYN GAB2 GABBR1 GALNT10 GALNT2 GAS7 GCC2 GGT5 GHR GLG1 GLIS3 GNAO1 GOLGA3 GOLGB1 GOLM2 GPX3 GRK5 GSN GXYLT2 HDLBP HEYL HGSNAT HIF3A HIVEP2 HMCN1 HMCN2 HMGB1 HNRNPA2B1 HNRNPH1 HSPG2 HTRA3 IL15RA IL6R IL6ST INPP4A IP6K2 ITGA5 ITGB5 ITIH5 ITPR1 JADE1 KANK2 KANSL1L KAZN KDM2A KDM5D KIAA0040 KIAA1755 KIRREL1 KLF13 KLHL29 LAMA2 LAMB1 LAMC1 LASP1 LDLRAD3 LGR4 LIFR LIMA1 LIMD1 LPAR1 LPIN3 LRP1 LRRTM4 LSP1 LTBP1 LTBP2 LTBP3 LTBP4 LUC7L MAGI2 MAGI3 MAMDC2 MAML2 MAP1LC3A MAPK10 MBD5 MBNL1 MCM3AP MECOM MED15 MEIS2 MFAP5 MFGE8 MGST1 MLH3 MLXIP MMP2 MON2 MPHOSPH8 MPZL1 MRC2 MRTFA MT-ATP6 MT-ATP8 MT-CO1 MT-CO2 MT-CO3 MT-CYB MT-ND1 MT-ND2 MT-ND3 MT-ND4 MT-ND4L MT-ND5 MT-ND6 MTUS1 MUSK MXRA8 MYCBP2 MYO9A NAALADL2 NAV1 NAV3 NCAM2 NCOA1 NCOA7 NCOR2 NEGR1 NFATC4 NFE2L2 NFIA NFIC NFIX NFKBIZ NID1 NID2 NLGN4X NNMT NOVA1 NPAS3 NPEPPS NPIPB15 NSD1 NSUN6 NUMA1 OAF OGT OPHN1 OSBPL9 PAMR1 PAN3 PBX3 PCDH9 PCSK6 PDE1A PDE3B PDGFD PER3 PFKL PHF21A PHF3 PHLDB1 PID1 PIK3R1 PKD1 PKD2 PLA2G5 PLAC9 PLAGL1 PLCB1 PLD1 PLEKHA5 PLEKHA6 PLOD1 PLXDC1 PLXDC2 PNISR PNPLA7 PODN PPP3CA PRDM2 PRELP PRICKLE1 PRICKLE2 PRKCA PRKD1 PRR16 PTBP2 PTBP3 PTGIR PTGIS PTPN13 PTPN9 PTPRD PTPRS PXDN PXDNL QSOX1 RAB2A RASA3 RASSF4 RBFOX1 RBMS1 RBMS3 RERG REV1 RFTN2 RGL3 RGMA RHOBTB3 RHOJ RIC1 RIF1 RIPOR3 RNF144A RNF24 ROBO1 RORA RPS6KA2 RRBP1 RSRP1 RTN4 RUFY3 RUNX1 RUNX1T1 SASH1 SCARA5 SCD5 SCLT1 SCN7A SDC2 SEC24D SEC31A SENP6 SERINC5 SERPINF1 SERPING1 SESTD1 SETBP1 SETD5 SF3B1 SH3D19 SH3PXD2B SLC16A12 SLC22A15 SLC25A13 SLC2A13 SLC9A9 SLF2 SLIT2 SMAD3 SMARCD2 SMC5 SMG6 SMOC2 SNED1 SNTB1 SNX9 SOBP SOX6 SPARCL1 SPATA6 SPOCK1 SPON2 SPRED2 SPRY1 SPTBN1 SREBF1 SRGAP1 SRPX2 SRSF11 SRSF5 SSBP2 SSH2 STARD9 STAT5B STK3 STXBP1 STXBP5 STXBP6 SULF1 SUSD1 SVEP1 TANK TBC1D16 TBX18 TBX20 TC2N TCF25 TCF4 TCF7L2 TERF2IP TFPI TGFBR2 TGFBR3 THADA TLE2 TMEM108 TMEM132C TMEM45A TMTC2 TNFRSF19 TNRC18 TNRC6C TNS2 TNXB TPCN1 TPRG1 TRERF1 TRIP10 TRPC1 TRPS1 TSC22D3 TSHZ2 TTC28 TULP4 UGGT2 UNC5C USP22 USP33 USP47 USP53 USP54 USP9Y UST VCAN VIT VPS13B WASF3 WBP1L WDFY3 WIPF1 WSB1 WWOX ZBTB16 ZBTB20 ZCCHC24 ZCCHC7 ZEB1 ZFP36L2 ZFPM2 ZHX3 ZNF521 ZNF83

Column: mmc4.xlsx-all_markers-Unnamed_2
Caption: The marker genes that were used to define the cell types are listed in **Data S3**  Data S3. The marker genes that were used to define the cell types in deconvolution analysis
Genes (660): AAK1 ABCC5 ABHD2 ABLIM1 ACACB ACADVL ACO2 ACOT11 ACOX3 ACSS1 ACSS2 ACSS3 ACTA1 ACTB ACTC1 ACTG1 ACTN2 ACTN4 ACYP2 ADAM23 ADAMTS7 ADCY5 ADCY9 ADGRL2 ADHFE1 ADK ADPRHL1 ADRA1A AFG3L2 AGL AGTPBP1 AIG1 AKAP1 AKAP13 AKAP6 ALPK2 ALPK3 ALS2CL ANK1 ANK2 ANK3 ANKH ANKRD1 ANKRD17 ANKRD2 ANKRD9 ANO5 AOPEP AQP7 ARFGAP2 ARFGEF2 ARHGAP23 ARHGAP5 ARHGEF10L ARIH2 ASAH1 ASB10 ASB2 ASPH ATF7IP2 ATP11A ATP13A3 ATP1A2 ATP1B1 ATP2A2 ATP2B4 ATP2C1 B4GALNT3 BCL2L13 BLTP3A BMPR1A BSG BTRC BZW2 C14orf180 CACNA1C CACNA2D1 CACNA2D3 CACNB2 CADM1 CADPS CAMK2B CAMK2D CAND2 CAP2 CASQ2 CASZ1 CBLB CCDC141 CCDC93 CCSER1 CDC42EP3 CDH13 CDH2 CDIN1 CDK18 CDKL5 CEACAM19 CERS4 CERS6 CFLAR CHCHD10 CHCHD3 CHKA CHPT1 CHRM2 CKM CKMT2 CLASP1 CLIC5 CLUH CMYA5 CNKSR3 COBL COG5 COL23A1 COL4A5 COQ8A CORO6 COX6A2 CPEB3 CPEB4 CPED1 CPNE5 CRADD CRIP2 CRPPA CRYAB CS CSDC2 CSRP3 CTIF CTNNA3 CTNNBIP1 CTNND2 CUL4A CUX1 CYP2J2 CYRIB DAB2IP DAPK2 DAPK3 DCP1A DCUN1D2 DENND5B DES DGKG DGLUCY DHRSX DIAPH1 DIP2C DLG2 DMD DMPK DNAJC11 DOCK3 DOK7 DPF3 DPP7 DPY19L2 DSP DST DSTN DTNA DYNC1I1 DYSF ECSIT EEF1A2 EFNA5 EIF5B ELL2 ENO3 ENTPD6 ENTREP1 EPB41 EPS15L1 ERBB4 ESRRA ESRRG EXOC6B EXOG EYA4 FABP3 FADS3 FAM13B FBN2 FBXL17 FBXL22 FBXO32 FBXO34 FBXO40 FBXW7 FGF12 FHIP1A FHIT FHL1 FHL2 FHOD3 FILIP1 FLNA FLNB FLNC FN3K FNIP2 FOCAD FRMD5 FRY FSD2 FYB2 GAB1 GALNT16 GALNT17 GAREM1 GARNL3 GAS2 GATA4 GATA6 GBA2 GBE1 GBF1 GCNT2 GMPR GNG7 GOLGA4 GOLGA8A GOLGA8B GOT1 GPAT3 GPD1L GPI GPSM1 GRAMD1B GRAMD4 GREB1L GRIP1 GRIP2 GTF2IRD1 GYS1 HACD1 HAND2 HDAC5 HDAC9 HECW2 HIVEP3 HOMER1 HOOK2 HPR HS6ST3 HSDL2 HSF1 HSPB1 HSPB7 ICA1 IDH2 IGF1R IGSF9B IL1RAPL1 INPP4B INSR IQCJ-SCHIP1 ITGA7 ITGAV ITPK1 ITPRID2 JAK2 JAZF1 JPH2 JUP KANK1 KAT6B KBTBD12 KCND3 KCNIP2 KCNQ1 KIAA0232 KIF1B KIF1C KIF21A KIF26B KIFC3 KLHL24 KLHL3 KLHL31 KLHL7 KTN1 LARGE1 LARP1 LCLAT1 LDB3 LIMCH1 LIMS2 LMO7 LMOD2 LPL LRIG1 LRRC2 LRRC39 LRRC49 LRRFIP1 LRRFIP2 LRSAM1 MACROD1 MACROD2 MAGI1 MAP3K20 MAP4 MAP4K3 MAPKAPK2 MAPRE2 MAPT MARK2 MARK3 MAST2 MAST4 MB MDH1 MDN1 ME3 MEF2A MEIS1 MEIS2 MFN2 MFSD11 MGAT4C MGAT5 MGST3 MICAL3 MINDY2 MITF MLIP MORF4L1 MPP3 MRAS MRPS25 MSI2 MSRB3 MTR MTUS1 MTUS2 MXRA7 MYBPC3 MYH14 MYH6 MYH7 MYH7B MYH9 MYL2 MYL3 MYL6 MYL7 MYL9 MYLK3 MYO18A MYO18B MYOCD MYOM1 MYOM2 MYOM3 MYOZ2 MYPN N4BP2L2 NACC2 NAV1 NBEA NCAM1 NCEH1 NCKAP5 NDRG3 NDRG4 NDUFA10 NDUFS1 NDUFS7 NEBL NEDD4L NEK10 NEK7 NEXN NFYC NHLRC2 NHSL1 NIBAN1 NIPSNAP2 NLGN1 NMRK2 NNT NPAS2 NPTN NR6A1 NRAP NRG2 NTN1 NUAK1 NUDT4 OBSCN OBSL1 OGDH OPLAH OXCT1 P4HA1 PACRG PACSIN3 PALLD PALM2AKAP2 PAM PATJ PCDH7 PCDH9 PCGF5 PCNT PCNX4 PDE1C PDE3A PDE4DIP PDE7A PDLIM1 PDLIM5 PDZRN3 PEBP4 PERM1 PFKM PGM1 PGP PHACTR1 PHKA2 PHLDB2 PIP5K1B PKM PKP2 PLA2G4C PLCL1 PLCL2 PLCXD3 PLEKHA5 PLEKHA7 PLIN5 PLN PLPP7 PLXNA4 POPDC2 PPARA PPARGC1A PPARGC1B PPFIBP1 PPM1K PPM1L PPP1R12B PPP1R13B PPP1R13L PPP1R14C PPP1R1C PPP1R3A PPP1R9A PPP2R3A PPP2R3B PPTC7 PRDM16 PRKAA2 PRKAG2 PRKAR1A PRKN PRPF40B PSD3 PSME4 PTDSS1 PTP4A3 PTPN11 PTPN14 PTPN3 PTPN4 PTPRK PXDNL PYGB QKI RABGAP1L RAF1 RAI1 RALGPS1 RALYL RAMP1 RAP1GAP2 RARB RASGRP3 RBFOX1 RBM20 RBM24 RBM28 RBPMS RBPMS2 RCAN2 RCOR3 REEP1 RETREG1 RGL1 RGS3 RGS6 RHOQ RHOT1 RHOT2 RICTOR RILPL1 RNF150 RNF207 ROR1 RPL3L RYR2 SAMD12 SAMD4A SAMTOR SCAPER SCN5A SDHA SELENOW SEMA3C SEMA4B SEMA5A SESN1 SGCA SGCD SGCG SH3D19 SHROOM3 SIPA1L2 SLC12A7 SLC16A7 SLC1A3 SLC20A2 SLC25A12 SLC25A16 SLC25A36 SLC25A4 SLC27A1 SLC27A6 SLC29A2 SLC2A4 SLC38A1 SLC38A7 SLC39A14 SLC41A1 SLC4A3 SLC5A1 SLC7A2 SLC7A6 SLC8A1 SLMAP SMARCD3 SMYD1 SMYD2 SNRPN SNTA1 SORBS1 SORBS2 SORT1 SOX6 SPEG SPHKAP SPIRE1 SPPL2A SPTB SRGAP3 SRL ST3GAL1 ST3GAL6 ST7 STK33 STK38L STRN SVIL SYNDIG1 SYNM SYNPO SYNPO2 TACC2 TANC1 TBC1D4 TBC1D8 TBX5 TCAP TDRD3 TEAD1 TECRL TENM2 TENT5A TGM2 THRAP3 THRB THSD4 TIAM2 TMEM116 TMEM117 TMEM120B TMEM131L TMEM164 TMEM178B TMEM182 TMEM245 TMEM38A TMEM38B TMEM65 TMEM71 TMOD1 TNIK TNNC1 TNNI3 TNNT1 TNNT2 TNRC6A TOB2 TOM1L2 TPM1 TPM2 TRAK2 TRDN TRIM54 TRIM63 TRMU TRPM4 TRPM7 TSPAN18 TSPAN9 TTN TXLNB UBAC2 UBE2D2 UBE2G1 UBE2H UBE2O UBE2R2 UBR3 UNC45B UQCRH USP13 USP2 USP28 USP31 VCL VIPR2 VPS13A VPS45 VWA8 VWC2 WDPCP WDR37 WIPI1 WNK1 WNK2 XIRP2 XPO4 XPR1 YAF2 ZBTB43 ZFPM2 ZHX2 ZMYND8 ZNF106 ZNF462 ZNF586 ZNF680 ZNF827 ZNF91 ZNRF1

Column: mmc4.xlsx-all_markers-Unnamed_3
Caption: The marker genes that were used to define the cell types are listed in **Data S3**  Data S3. The marker genes that were used to define the cell types in deconvolution analysis
Genes (941): AAK1 ABCB7 ABCC5 ABCD3 ABHD2 ABLIM1 ABLIM2 ACACB ACADVL ACAT1 ACO2 ACOT11 ACSS1 ACSS2 ACSS3 ACTA1 ACTB ACTC1 ACTG1 ACTN2 ACTN4 ACTR3B ACYP2 ADAM23 ADAMTS7 ADCK1 ADCY5 ADCY9 ADGRA3 ADGRL2 ADHFE1 ADK ADPRHL1 ADRA1A AFAP1L1 AFG3L2 AGBL4 AGL AGTPBP1 AIG1 AK4 AKAP1 AKAP13 AKAP6 ALDH1L1 ALPK2 ALPK3 ALS2CL ANAPC16 ANK1 ANK2 ANK3 ANKH ANKRD1 ANKRD16 ANKRD17 ANKRD2 ANKRD9 ANO5 AOPEP AQP7 AR ARFGAP2 ARFGEF2 ARHGAP23 ARHGAP5 ARHGEF10L ARHGEF11 ARHGEF9 ARIH2 ARMH3 ARVCF ASAH1 ASB10 ASB11 ASB15 ASB18 ASB2 ASPH ATAD1 ATF7IP2 ATP11A ATP13A3 ATP1A2 ATP1B1 ATP2A2 ATP2C1 ATP5F1A ATP5F1B ATP5F1C ATP5F1D ATP5MG ATP8A1 ATXN1 B3GLCT B4GALNT3 BCKDHB BCL11A BCL2L13 BCO2 BLTP3A BMPR1A BSG BTRC BZW2 C10orf71 C14orf180 C19orf18 C19orf47 CACNA1C CACNA2D1 CACNA2D3 CACNB2 CADM1 CADPS CAMK2B CAMK2D CAND2 CAP2 CAPS2 CASQ2 CASZ1 CAV2 CAVIN4 CBLB CCDC107 CCDC141 CCDC69 CCDC93 CCDC9B CCND2 CCNJL CCSER1 CD36 CDC42EP3 CDH13 CDH2 CDIN1 CDK18 CDKL5 CEACAM19 CEP85 CERS4 CERS6 CFAP61 CFLAR CHCHD10 CHCHD3 CHKA CHPT1 CHRM2 CKM CKMT2 CLASP1 CLCN3 CLIC5 CLUH CMC2 CMYA5 CNKSR3 CNN2 CNNM4 COBL COG5 COL21A1 COL23A1 COL4A5 COQ10A COQ5 COQ8A COQ9 CORIN CORO6 COX10 COX4I1 COX6A2 CPEB3 CPEB4 CPED1 CPNE4 CPNE5 CPVL CRADD CRIP2 CRLS1 CRPPA CRY2 CRYAB CS CSDC2 CSRP3 CTIF CTNNA3 CTNNBIP1 CTNND2 CUL4A CUX1 CYC1 CYFIP2 CYP2J2 CYRIB DAG1 DAPK2 DAPK3 DCP1A DCUN1D2 DENND1B DENND5B DES DGKG DGLUCY DHRSX DHX32 DIP2C DKK3 DLAT DLG2 DMD DMPK DOCK3 DOK7 DPF3 DPY19L2 DSP DST DSTN DTNA DTWD2 DYNC1I1 DYNC2I2 DYSF ECI1 ECSIT EEF1A2 EFNA5 EGF EIF4E2 ELL2 ENO3 ENTPD6 ENTREP1 EPB41 EPB41L4B EPB41L5 EPHX2 EPM2A EPM2AIP1 EPS15L1 ERBB2 ERBB4 ESRRA ESRRB ESRRG ETFDH ETV1 EXOC6 EXOC6B EXOG EXTL3 EYA1 EYA3 EYA4 FABP3 FADS3 FAM107A FAM13B FAM180A FAM78B FASTKD1 FBLIM1 FBN2 FBXL17 FBXL22 FBXO32 FBXO34 FBXO40 FBXW7 FGD6 FGF12 FHIP1A FHIT FHL1 FHL2 FHOD3 FILIP1 FILIP1L FITM2 FLNA FLNC FN3K FNIP2 FOCAD FRK FRMD5 FRMPD4 FRY FSD2 FYB2 FYCO1 GAB1 GAB3 GABRB1 GABRE GALNT16 GALNT17 GAPDH GAREM1 GARNL3 GAS2 GATA4 GATA6 GBA2 GBF1 GCNT2 GCOM1 GGT7 GJA1 GLDN GMPR GNG7 GOLGA4 GOLGA8A GOLGA8B GOT1 GOT2 GPAT3 GPC1 GPC5 GPD1L GPI GPSM1 GPT GRAMD1B GRAMD4 GREB1L GRIP1 GRIP2 GTF2IRD1 GYS1 HACD1 HACL2 HADH HADHB HAND2 HDAC5 HDAC9 HECW2 HIVEP3 HMBOX1 HMG20A HMGN3 HMOX2 HOMER1 HOMER2 HOOK2 HPR HRC HRH2 HS6ST3 HSDL2 HSF1 HSPB1 HSPB3 HSPB7 HSPB8 ICA1 IDH2 IDH3A IFRD1 IGF1R IGF2BP2 IGSF9B IL1RAPL1 IMMT INPP4B INPP5J INSR IP6K3 IQCJ-SCHIP1 ITGA7 ITGA9 ITGAV ITPK1 ITPRID2 JAZF1 JPH2 JUP KANK1 KAT6B KBTBD12 KCNAB2 KCND3 KCNH2 KCNIP2 KCNK1 KCNQ1 KIAA0232 KIAA1958 KIF13A KIF1B KIF1C KIF21A KIF26B KIFC3 KLHL24 KLHL3 KLHL31 KLHL7 KTN1 KY KYAT1 LAPTM4B LARGE1 LARP1 LARP4 LARS2 LBH LCLAT1 LDB3 LDHB LGALS8 LIMCH1 LIMS2 LIN9 LMO7 LMOD2 LMOD3 LNPEP LPIN1 LPL LRIG1 LRRC2 LRRC39 LRRC49 LRRFIP1 LRRFIP2 LRSAM1 MACROD1 MACROD2 MAGED1 MAGI1 MAGI2 MAN2A2 MAOB MAP3K13 MAP3K20 MAP3K5 MAP4 MAP4K3 MAP7D1 MAPK4 MAPKAPK2 MAPKAPK3 MAPRE2 MAPT MARK2 MARK3 MASP1 MAST2 MAST4 MAT2A MB MCCC2 MCRIP2 MCRS1 MDH1 ME1 ME2 ME3 MEF2A MEIS1 MEIS2 METAP1 MFHAS1 MFN2 MFSD11 MGAT4C MGST2 MGST3 MIB2 MICAL3 MITF MLF1 MLIP MLPH MMP23B MORF4L1 MPC1 MPHOSPH9 MPP3 MPP7 MRAS MROH1 MRPL15 MRPS25 MRRF MSI2 MSRB3 MTA1 MTFR1L MTR MTSS1 MTUS2 MXRA7 MYBPC3 MYH14 MYH6 MYH7 MYH7B MYL12A MYL2 MYL3 MYL6 MYL7 MYL9 MYLK3 MYO18A MYO18B MYOCD MYOM1 MYOM2 MYOM3 MYOZ2 MYPN N4BP2L2 NAA40 NACA NALCN NAV1 NCAM1 NCEH1 NCKAP5 NDRG3 NDRG4 NDUFA10 NDUFAF5 NDUFS1 NDUFS6 NDUFS7 NDUFS8 NEBL NEDD4L NEK10 NEK7 NEXN NFYC NHLRC2 NHSL1 NIBAN1 NINL NIPSNAP2 NLGN1 NMNAT1 NMRK2 NNT NOL3 NOS1AP NOXA1 NPAS2 NPTN NR6A1 NRAP NRG2 NT5DC1 NTN1 NUAK1 NUDT4 OBSCN OBSL1 OGDH OPA3 OPLAH ORC2 OSBP2 OSBPL6 OSBPL8 OXCT1 P4HA1 PAAF1 PACRG PACSIN3 PALLD PALM2AKAP2 PALMD PAM PARM1 PARVB PATJ PCDH7 PCDH9 PCGF5 PCID2 PCLO PCNT PCYT1A PDE1C PDE3A PDE4DIP PDE7A PDLIM1 PDLIM3 PDLIM5 PDZRN3 PEBP4 PERM1 PFKFB2 PFKM PFKP PGAP2 PGM1 PGP PHACTR1 PHC2 PHKA2 PHLDB2 PIK3R1 PIP5K1A PIP5K1B PKIA PKIG PKM PKP2 PLA2G4C PLCL1 PLCL2 PLCXD3 PLEKHA1 PLEKHA5 PLEKHA7 PLIN4 PLIN5 PLN PLPP7 PLXNA4 POPDC2 PPARA PPARGC1A PPARGC1B PPFIA4 PPFIBP1 PPIP5K2 PPM1K PPM1L PPP1R12B PPP1R13B PPP1R13L PPP1R14C PPP1R16A PPP1R1C PPP1R3A PPP1R9A PPP2R3A PPP2R3B PPP2R5A PPP2R5C PPTC7 PRDM16 PRELID2 PRKAA2 PRKACA PRKAG2 PRKAR1A PRKN PROX1 PRPF40B PSD3 PSME4 PTDSS1 PTDSS2 PTP4A3 PTPA PTPN11 PTPN20 PTPN3 PTPN4 PTPRK PXDNL PXYLP1 PYGB PYGM QKI R3HDM2 RAB21 RABGAP1L RAF1 RAI1 RALGPS1 RALYL RAMP1 RAP1GAP2 RARB RASGRP3 RBFOX1 RBM20 RBM24 RBM28 RBPMS RBPMS2 RCAN2 RCOR3 RDH13 REEP1 RETREG1 RGL1 RGS3 RGS6 RHOT1 RHOT2 RICTOR RILPL1 RNF150 RNF207 ROGDI ROR1 RPL3L RPS6KL1 RRAD RYR2 SAMD12 SAMD4A SAMTOR SBK1 SCAPER SCN5A SCPEP1 SDHA SDHB SELENOW SEMA3C SEMA4B SEMA5A SESN1 SFXN4 SFXN5 SGCA SGCD SGCG SH3D19 SH3RF2 SHROOM3 SIPA1L2 SIRT5 SLC12A7 SLC16A1 SLC16A10 SLC16A7 SLC1A3 SLC20A2 SLC22A5 SLC25A12 SLC25A20 SLC25A3 SLC25A36 SLC25A4 SLC27A1 SLC27A6 SLC29A2 SLC2A4 SLC38A1 SLC38A7 SLC39A14 SLC41A1 SLC4A3 SLC4A4 SLC5A1 SLC6A8 SLC7A2 SLC7A6 SLC8A1 SLC9A1 SLMAP SMARCD3 SMIM8 SMPX SMYD1 SMYD2 SNRPN SNTA1 SORBS1 SORBS2 SORCS2 SOX6 SPEG SPHKAP SPIRE1 SPPL2A SPTB SRGAP3 SRL SRPK3 SSBP3 ST3GAL1 ST3GAL6 ST7 STAM STARD7 STAU2 STK33 STK38L STRBP STRN STXBP6 SUCLG1 SVIL SYDE2 SYNDIG1 SYNJ2 SYNM SYNPO SYNPO2 SYNPO2L TACC2 TAF12 TANC1 TBC1D1 TBC1D4 TBC1D8 TBX5 TCAP TDRD3 TEAD1 TECRL TENM2 TENT5A TEX2 TFDP2 TFEB TGM2 THEM4 THRAP3 THRB THSD4 TIAM2 TIMMDC1 TKT TLN2 TMEM116 TMEM117 TMEM120B TMEM131L TMEM164 TMEM168 TMEM178B TMEM182 TMEM245 TMEM38A TMEM38B TMEM65 TMEM67 TMEM71 TMOD1 TNIK TNNC1 TNNI3 TNNT1 TNNT2 TNRC6A TOB2 TOGARAM2 TOM1 TOM1L2 TPD52L1 TPM1 TPM2 TRAK2 TRDN TRIM54 TRIM55 TRIM63 TRIQK TRMU TRPM4 TRPM7 TSPAN32 TSPAN9 TTBK2 TTC38 TTN TTYH2 TUBE1 TUSC3 TXLNB UBAC1 UBE2B UBE2D2 UBE2G1 UBE2H UBE2O UBE2R2 UBR3 UCKL1 UGT2B4 UNC45B UQCC1 UQCC2 UQCRC1 UQCRC2 UQCRH USH2A USP13 USP2 USP28 USP31 VCL VDAC1 VDAC3 VIPR2 VLDLR VPS13A VPS13D VPS9D1 VWA8 VWC2 WDPCP WDR37 WIPI1 WNK1 WNK2 XIRP1 XIRP2 XPO4 XPR1 YPEL2 ZBTB25 ZBTB43 ZDHHC11B ZFPM2 ZHX2 ZMYND8 ZNF106 ZNF189 ZNF529 ZNF586 ZNF680 ZNF682 ZNF76 ZNF814 ZNF827 ZNF91 ZNRF1 ZNRF3
